Paper: PMC7858190
Gene lists read by software from the paper's tables and supplementary files (Rummagene). Names were converted to human gene symbols, whatever the organism studied; row order is not kept.

Column: main.nxml--Target_mRNA
Caption: Star (Lasergene Corp, Madison, WI). The accession numbers of these genes are shown in **Table 1**  Primers used in the real-time RT-PCRβ-actinPPMV-1TLR2TLR3TLR5TLR7TLR15IFN-γIL-6IL-8IL-18
Genes (6): IL18 IL6 TLR2 TLR3 TLR5 TLR7
